Paper: PMC13720922 (part 4 of 4)
Gene lists read by software from the paper's tables and supplementary files (Rummagene). Names were converted to human gene symbols, whatever the organism studied; row order is not kept.

Column: oc6c00922_si_002.xlsx-TableS18_ArgOnlyTargets-gene_name
Genes (708): AATF, ABHD11, ACE, ACP1, ACP5, ACTA2, ACY3, ADGRG1, ADPRS, AGTRAP, AIDA, AK3, AK4, ALDH9A1, ALYREF, ANKRD22, ANKZF1, ANO10, ANXA4, AP1M1, AP1M2, AP1S1, AP2S1, APOB, APOL2, AQP1, ARF3, ARFIP1, ARGLU1, ARHGDIA, ARL6IP5, ARL8B, ARPC5, ARPC5L, ARPP19, ARSA, ARSH, ASF1A, ATP1B3, ATP5F1B, ATP5F1D, ATP5IF1, ATP5ME, ATP5MG, ATP5PB, ATP5PF, ATP6AP1, ATP6AP2, ATP6V1D, ATP6V1E1, ATP8A2, B3GAT3, B3GNT2, B4GALT1, BANF1, BAX, BCAP31, BCL2L1, BDH2, BDKRB1, BID, BIN2, BOD1, BOLA2, BPNT2, BRI3BP, BTF3L4, C11orf98, C12orf57, C19orf33, C1orf198, C1orf52, C6orf47, C9orf40, CA2, CAB39, CAB39L, CALD1, CALM1, CALU, CAPS, CARHSP1, CAVIN1, CAVIN2, CAVIN3, CBS, CCDC12, CCDC124, CCDC134, CCDC43, CCDC6, CCT6B, CD3E, CD55, CD99, CDH6, CDV3, CENPF, CENPS, CERS2, CETN3, CFAP298, CFAP44, CFDP1, CGAS, CGN, CGREF1, CHMP1A, CHMP1B, CHMP2A, CHMP2B, CHMP3, CHMP4A, CHMP4B, CHP1, CHTOP, CIRBP, CLASP1, CLASP2, CLDN3, CLMP, CLPP, CLPTM1L, CLTA, CLYBL, CMPK1, CMTM6, CNOT11, COA3, COG4, COL18A1, COPRS, COPS8, COPZ1, COX4I1, COX5A, COX5B, COX6C, COXFA4L3, CPSF7, CRADD, CRK, CRYAB, CRYM, CSNK1E, CUX1, CWC15, CYB5B, CZIB, DAD1, DAP, DBI, DDRGK1, DERL1, DERL2, DES, DHRSX, DIABLO, DLG3, DMAP1, DNAJA3, DNAJB2, DNAJC8, DNAJC9, DNLZ, DNPEP, DPM1, DTD1, DTD2, DYNLRB1, EBNA1BP2, ECPAS, EDF1, EDIL3, EFHD1, EIF3C, EIF4EBP1, ELAVL1, ELF1, EMC10, EMC2, EMC7, ENDOG, ENSA, ENTPD1, EPN1, ERGIC3, EVL, FABP7, FADS2, FAM107B, FAM50A, FAU, FBRS, FDX1, FKBP7, FKBP9, FNTA, FOXK2, FUCA1, FXN, FYB1, GAA, GALNT12, GCHFR, GGA1, GGA3, GGH, GGT5, GINS4, GLUD2, GMFB, GOLGA1, GOLIM4, GOLT1B, GPALPP1, GPATCH4, GPRC5C, GRAMD4, GRK7, GSDMB, GSTT1, GSTT2, GTF2A1, GTF2F1, GTSE1, GYPC, H1-10, H1-2, H1-4, H1-5, H2AC20, H2AC21, H2AC4, H2AX, H2AZ1, H2BC1, H2BC11, H2BC12, H2BC26, H2BK1, H3-7, H4C1, HACD3, HBA1, HEBP2, HIF1AN, HIGD1A, HINT2, HLA-F, HLA-G, HMG20A, HMGA2, HMGN2, HMGN5, HMOX1, HNRNPCL3, HNRNPH3, HOMER3, HPSE, HSCB, HSPA1L, HSPA5, HSPB1, HSPE1, HYPK, IFT46, IGBP1, IGFBP2, IKBIP, INIP, ISOC1, IVD, IVL, JAGN1, JMY, JPT1, KDM4C, KGD4, KIAA1143, KRT1, KRT12, KRT13, KRT16, KRT18, KRT19, KRT2, KRT20, KRT222, KRT4, KRT5, KRT6B, KRT7, KRT72, KRT79, KRT8, KRT86, KRT9, LAGE3, LAMTOR1, LAMTOR3, LBR, LCP2, LGALS4, LMAN2L, LRG1, LRPAP1, LSR, LYRM4, LZIC, LZTFL1, MACF1, MAGEA10, MAGEB1, MAGEC1, MAGT1, MARCKS, MB, MBP, MCEE, MCRIP1, MDP1, MED11, MED22, METTL1, MGMT, MGP, MIMS1, MMGT1, MNT, MOB1A, MORF4L1, MRPL28, MRPL4, MRPL40, MRPL49, MRPS23, MRPS26, MRPS28, MRPS33, MSI2, MTDH, MTHFS, MTIF3, MXRA7, MYADM, MYCBP, MYDGF, MYG1, MYH13, MYH2, MYH8, MYL12A, MYO15B, NAAA, NACA, NAXE, NCBP2AS2, NCBP3, NCLN, NCOR2, NDEL1, NDUFA13, NDUFA6, NDUFA9, NDUFAF2, NDUFB10, NDUFS3, NEBL, NECAP2, NEDD4, NEDD8, NEFM, NEK2, NELFA, NELFB, NENF, NFYB, NIPSNAP3B, NOL4, NOLC1, NOP16, NOP53, NQO1, NRGN, NSFL1C, NSMCE1, NT5C, NUB1, NUCB1, NUCB2, NUCKS1, NUDT1, NUDT16, NUDT18, NUDT19, NUDT21, ORC2, OS9, OXA1L, PAAF1, PADI1, PAGE5, PAGR1, PALM, PAM16, PARVA, PCBD1, PCDHGA9, PCMT1, PCNP, PDAP1, PDCD10, PDCD5, PDCD6, PDRG1, PDXK, PDXP, PDZD11, PEA15, PELP1, PFDN1, PFDN2, PFDN4, PFDN6, PHB2, PHF23, PICALM, PIH1D1, PIN4, PLEKHB1, PLPP4, PLXNA4, PNISR, POLR2A, POLR2D, POLR2H, POLR3F, POMP, POR, POU2F1, PPCS, PPIE, PPIL3, PPM1A, PPP1R13L, PPP1R2, PPP1R8, PQBP1, PRCC, PRKRIP1, PRRC1, PRSS8, PSMA2, PSMB4, PSMB9, PSMC6, PTER, PTGFRN, PTMA, PTMS, PVR, PYM1, QNG1, QPCTL, RAB11A, RAB11B, RAB6A, RAB8B, RAC3, RAD23A, RAD23B, RALY, RAMACL, RAVER1, RBFOX2, RBM3, RBM7, RBMX, RBPMS, RCN1, RCN2, RCN3, REEP3, REEP6, RER1, RETREG3, REX1BD, RFLNB, RHEB, RMI2, RNF181, RNPS1, RPL13, RPL15, RPL19, RPL21, RPL22L1, RPL23A, RPL26, RPL27, RPL29, RPL31, RPL35, RPL38, RPLP2, RPS10, RPS13, RPS15, RPS18, RPS19, RPS24, RPS25, RPS27L, RPS7, RPS9, RSU1, RTL8C, S100A13, S100A16, S100A4, S100A6, S100B, S100P, SAP18, SASH3, SCAMP1, SCAMP2, SCAMP3, SCIN, SCO1, SCRN2, SDC3, SDF2, SDF4, SEC11C, SEC16A, SEC22B, SELENOF, SEPHS2, SEPTIN1, SEPTIN7, SERF2, SERPINA3, SERPINB1, SERPINE1, SET, SF3B2, SF3B4, SFXN3, SH2D4A, SH3BGRL, SH3BGRL2, SH3BGRL3, SHISA2, SHOC1, SIGMAR1, SLC16A1, SLC27A3, SLC2A1, SLC2A3, SLC35E1, SLC39A7, SLX9, SMARCE1, SMPDL3B, SNAP29, SNCG, SNRPA, SNRPA1, SNRPB2, SNRPD1, SNTB1, SORBS1, SPN, SPP1, SPTBN4, SRA1, SRFBP1, SRP14, SRP19, SRSF10, SRSF11, SRSF2, SRSF5, SSBP1, SSR1, SSR2, SSR3, SSR4, STARD3NL, STK31, STK35, STMN1, STX6, STX7, SUB1, SUDS3, SUGCT, SULT1A1, SULT1A3, SUMF1, SUMO1, SUOX, SYF2, SYNJ2BP, SZRD1, TAF8, TAGLN3, TAX1BP3, TENM2, TERF2IP, TFG, TGOLN2, THRAP3, THSD4, TIA1, TIMM8B, TIPIN, TJP3, TMC5, TMED10, TMEM109, TMEM165, TMEM205, TMEM263, TMEM41B, TMEM43, TMEM9, TMOD1, TOM1, TOM1L1, TOM1L2, TOR1B, TP53BP2, TP53RK, TPD52, TPD52L1, TPD52L2, TPM3, TPPP3, TPRG1L, TRAM1, TRAPPC3, TRIM29, TRIT1, TRUB2, TSC22D1, TSEN34, TSG101, TTC19, TUBA3C, TUBA3E, TUBB4B, TUBB8B, TUFM, TUT1, TWF1, U2AF1, UBA1, UBAP2L, UBB, UBE2B, UBE2T, UBE2V1, UBE2V2, UBL4A, UBLCP1, UBQLN1, UBQLN2, UBXN1, UCHL1, UCHL3, UFM1, UGT1A1, UNG, UQCRQ, USP8, UTP14C, UXT, VAMP2, VAMP3, VAMP8, VASN, VAV3, VBP1, VGF, VPS25, VPS26A, VPS33A, VPS37B, VTI1A, WBP11, WIPF2, XIRP1, XRCC4, XTBD1, YBX1, YBX3, YIF1B, YIPF6, ZC3H15, ZCCHC3, ZCCHC8, ZNF598, ZNF622, ZNF671, ZPR1

Column: oc6c00922_si_002.xlsx-TableS18_ArgOnlyTargets-ensembl_id
Genes (704): AATF, ABHD11, ACE, ACP1, ACP5, ACTA2, ACY3, ADGRG1, ADPRS, AGTRAP, AIDA, AK3, AK4, ALDH9A1, ANKRD22, ANKZF1, ANO10, ANXA4, AP1M1, AP1M2, AP1S1, AP2S1, APOB, APOL2, AQP1, ARF3, ARFIP1, ARGLU1, ARHGDIA, ARL6IP5, ARL8B, ARPC5, ARPC5L, ARPP19, ARSA, ARSH, ASF1A, ATP1B3, ATP5F1B, ATP5F1D, ATP5IF1, ATP5ME, ATP5MG, ATP5PB, ATP5PF, ATP6AP1, ATP6AP2, ATP6V1D, ATP6V1E1, ATP8A2, B3GAT3, B3GNT2, B4GALT1, BANF1, BAX, BCAP31, BCL2L1, BDH2, BDKRB1, BID, BIN2, BOD1, BOLA2, BPNT2, BRI3BP, BTF3L4, C11orf58, C11orf98, C12orf43, C12orf57, C19orf33, C1orf198, C1orf52, C9orf40, CA2, CAB39, CAB39L, CALD1, CALM1, CALU, CAPS, CARHSP1, CAVIN1, CAVIN2, CAVIN3, CBS, CCDC12, CCDC124, CCDC134, CCDC43, CCDC6, CCT6B, CD3E, CD55, CD99, CDH6, CDV3, CENPF, CENPS, CERS2, CETN3, CFAP298, CFAP44, CFDP1, CGAS, CGN, CGREF1, CHMP1A, CHMP1B, CHMP2A, CHMP2B, CHMP3, CHMP4A, CHMP4B, CHP1, CHTOP, CIRBP, CLASP1, CLASP2, CLDN3, CLMP, CLPP, CLPTM1L, CLTA, CLYBL, CMPK1, CMTM6, CNOT11, COA3, COG4, COL18A1, COPRS, COPS8, COPZ1, COX4I1, COX5A, COX5B, COX6C, COXFA4L3, CPSF7, CRADD, CRK, CRYAB, CRYM, CSNK1E, CUX1, CWC15, CYB5B, CZIB, DAD1, DAP, DBI, DDRGK1, DERL1, DERL2, DES, DHRSX, DIABLO, DLG3, DMAP1, DNAJA3, DNAJB2, DNAJC8, DNAJC9, DNLZ, DNPEP, DPM1, DTD1, DTD2, DYNLRB1, EBNA1BP2, ECPAS, EDF1, EDIL3, EFHD1, EIF3C, EIF4EBP1, ELAVL1, ELF1, EMC10, EMC2, EMC7, ENDOG, ENSA, ENTPD1, EPN1, ERGIC3, EVL, FABP7, FADS2, FAM107B, FAM50A, FAU, FBRS, FDX1, FKBP7, FKBP9, FNTA, FOXK2, FUCA1, FXN, FYB1, GAA, GALNT12, GCHFR, GGA1, GGA3, GGH, GGT5, GINS4, GLUD2, GMFB, GOLGA1, GOLIM4, GOLT1B, GPALPP1, GPRC5C, GRAMD4, GRK7, GSDMB, GTF2A1, GTF2F1, GTSE1, GYPC, H1-10, H1-2, H1-4, H1-5, H2AC20, H2AC21, H2AC8, H2AX, H2AZ1, H2BC1, H2BC11, H2BC12, H2BC26, H2BK1, H3-7, H4C6, HACD3, HBA2, HEBP2, HIF1AN, HIGD1A, HINT2, HLA-F, HLA-G, HMG20A, HMGA2, HMGN2, HMGN5, HMOX1, HNRNPH3, HOMER3, HPSE, HSCB, HSPA1L, HSPA5, HSPB1, HSPE1, HYPK, IFT46, IGBP1, IGFBP2, IKBIP, INIP, ISOC1, IVD, IVL, JAGN1, JMY, JPT1, KDM4C, KGD4, KIAA1143, KRT1, KRT12, KRT13, KRT16, KRT18, KRT19, KRT2, KRT20, KRT222, KRT4, KRT5, KRT6B, KRT7, KRT72, KRT79, KRT8, KRT86, KRT9, LAGE3, LAMTOR1, LAMTOR3, LBR, LCP2, LGALS4, LMAN2L, LRG1, LRPAP1, LSM1, LSM12, LSM3, LSM6, LSM8, LSR, LYRM4, LZIC, LZTFL1, MAGEA10, MAGEB1, MAGEC1, MAGT1, MARCKS, MB, MBP, MCEE, MCRIP1, MDP1, MED11, MED22, METTL1, MGMT, MGP, MIMS1, MLF2, MMGT1, MNT, MOB1A, MORF4L1, MRPL28, MRPL4, MRPL40, MRPL49, MRPS23, MRPS26, MRPS28, MRPS33, MSI2, MTDH, MTHFS, MTIF3, MXRA7, MYADM, MYCBP, MYDGF, MYG1, MYH13, MYH2, MYH8, MYL12A, MYO15B, NAAA, NACA, NAXE, NCBP2AS2, NCBP3, NCLN, NCOR2, NDEL1, NDUFA13, NDUFA6, NDUFA9, NDUFAF2, NDUFB10, NDUFS3, NEBL, NECAP2, NEDD4, NEDD8, NEFM, NEK2, NELFA, NELFB, NENF, NFYB, NIPSNAP3B, NOL4, NOLC1, NOP16, NOP53, NQO1, NRGN, NSFL1C, NSMCE1, NT5C, NUB1, NUCB1, NUCB2, NUCKS1, NUDT1, NUDT16, NUDT18, NUDT19, NUDT21, ORC2, OS9, OXA1L, PAAF1, PADI1, PAGE5, PAGR1, PALM, PAM16, PARVA, PCBD1, PCDHGA9, PCMT1, PCNP, PDAP1, PDCD10, PDCD5, PDCD6, PDRG1, PDXK, PDXP, PDZD11, PEA15, PELP1, PFDN1, PFDN2, PFDN4, PFDN6, PGK2, PHB2, PHF23, PICALM, PIH1D1, PIN4, PLEKHB1, PLPP4, PLXNA4, PNISR, POLR2D, POLR2H, POLR3F, POMP, POR, POU2F1, PPCS, PPIE, PPIL3, PPM1A, PPP1R13L, PPP1R2, PPP1R8, PQBP1, PRCC, PRKRIP1, PRRC1, PRSS8, PSMA2, PSMB4, PSMB9, PSMC6, PTER, PTGFRN, PTMA, PTMS, PVR, PYM1, QNG1, QPCTL, RAB11A, RAB11B, RAB6A, RAB8B, RAC3, RAD23A, RAD23B, RALY, RAMACL, RBFOX2, RBM3, RBM7, RBMX, RBPMS, RCN1, RCN2, RCN3, REEP3, REEP6, RER1, RETREG3, REX1BD, RFLNB, RHEB, RMI2, RNF181, RNPS1, RPL13, RPL15, RPL19, RPL21, RPL22L1, RPL23A, RPL26, RPL27, RPL29, RPL31, RPL35, RPL38, RPLP2, RPS10, RPS13, RPS15, RPS19, RPS24, RPS25, RPS27L, RPS7, RPS9, RSU1, RTL8C, S100A13, S100A16, S100A4, S100A6, S100B, S100P, SAP18, SASH3, SCAMP1, SCAMP2, SCAMP3, SCIN, SCO1, SCRN2, SDC3, SDF2, SEC11C, SEC16A, SEC22B, SELENOF, SEPHS2, SEPTIN1, SEPTIN7, SERF2, SERPINA3, SERPINB1, SERPINE1, SET, SF3B2, SF3B4, SFXN3, SH2D4A, SH3BGRL, SH3BGRL2, SH3BGRL3, SHISA2, SHOC1, SIGMAR1, SLC16A1, SLC2A1, SLC2A3, SLC35E1, SLC39A7, SLX9, SMARCE1, SMPDL3B, SNAP29, SNCG, SNRPA, SNRPA1, SNRPB2, SNRPD1, SNTB1, SORBS1, SPN, SPP1, SPTBN4, SRA1, SRFBP1, SRP14, SRP19, SRSF10, SRSF11, SRSF2, SRSF5, SSBP1, SSR1, SSR2, SSR3, SSR4, STARD3NL, STK31, STK35, STMN1, STX6, STX7, SUB1, SUDS3, SUGCT, SULT1A1, SULT1A3, SUMF1, SUMO1, SUOX, SYF2, SYNJ2BP, SZRD1, TAF8, TAGLN3, TAX1BP3, TENM2, TERF2IP, TFG, TGOLN2, THRAP3, THSD4, TIA1, TIMM8B, TIPIN, TJP3, TMC5, TMED10, TMEM109, TMEM165, TMEM205, TMEM263, TMEM41B, TMEM43, TMEM9, TMOD1, TOM1, TOM1L1, TOM1L2, TOR1B, TP53BP2, TP53RK, TPD52, TPD52L1, TPD52L2, TPM3, TPPP3, TPRG1L, TRAM1, TRAPPC3, TRIM29, TRIT1, TRUB2, TSC22D1, TSEN34, TSG101, TTC19, TUBA3C, TUBA3E, TUBB4B, TUBB8B, TUFM, TUT1, TWF1, U2AF1, UBA1, UBAP2L, UBB, UBE2B, UBE2T, UBE2V1, UBE2V2, UBL4A, UBLCP1, UBQLN1, UBQLN2, UBXN1, UCHL1, UCHL3, UFM1, UGT1A1, UNG, UQCRQ, USP8, UTP14C, UXT, VAMP2, VAMP3, VAMP8, VASN, VAV3, VBP1, VGF, VPS25, VPS26A, VPS33A, VPS37B, VTI1A, WBP11, WIPF2, XIRP1, XRCC4, XTBD1, YBX1, YBX3, YIF1B, YIPF6, ZC3H15, ZCCHC3, ZCCHC8, ZNF622, ZNF671, ZPR1
